Paper: PMC4155496
Gene lists read by software from the paper's tables and supplementary files (Rummagene). Names were converted to human gene symbols, whatever the organism studied; row order is not kept.

Column: v1.xml-Table_1-Symbol
Genes (12): PHB1 ATP5F1D CALM2 H4C4 VDAC1 H2AC7 H3C11 PHB2 H1-3 SLC25A5 H2BC1 CLDN1
